Paper: PMC9095731 (part 1 of 3)
Source: Rummagene, which extracts columns of genes from supplementary tables. Genes are given as human symbols even where the study used another organism, and not in the table's order.

Column: LSA-2022-01405_Supplementary_Data_2.xlsx-Suppl_File2-Gene
Genes (1015): BRIX1, L3MBTL1, BRD9, PRKG2, SLC30A7, COX14, OR4D6, PARP12, ANKRD40CL, SRCAP, PSMB7, PLA2G15, ATOX1, RNF112, E2F1, COX11, SAP30BP, SYS1, SDHA, TSR2, SUMO3, CCDC126, TECPR2, ZC3H11A, RPS6KA3, RNF175, IMMP1L, NXF1, ANKRD49, PLCB2, SLC61A1, LINGO4, ZNF134, TRAPPC2L, IFITM2, GLB1L3, CSNK1D, SERF1A, RNASE1, FMR1, STX1A, MAGOH, CCL28, PRPF18, CFAP68, HDAC10, CNN1, EDN1, ARHGDIB, GTF3C2, GOPC, MT-CYB, SNRPD3, KTI12, SS18L1, CATSPERB, EIF3F, C1QBP, SMIM12, MT-ND2, MAPK12, COA1, HBM, TWNK, MTA2, PPIA, NBDY, FCGR3B, STARD5, CHMP3, STIMATE, NOP16, KEL, MED9, CYTIP, STK26, CABP5, SEPTIN10, AP1AR, TMEM53, ZNF25, COQ10B, MRPL33, CRACDL, SPTSSA, PDRG1, MRPS15, SNRNP25, TGFA, ARPC1B, TMEM151B, PHF5A, MT-CO2, GRIK3, GPR34, ZNF90, MT2A, NDUFS3, RNF152, CCPG1, MAP1LC3A, APOM, CFAP57, FUBP3, B2M, MEAF6, ABCF1, MAST3, ZNF260, IGBP1, MLLT3, HMGXB3, SNAPC5, ITGAX, RANBP6, UQCRH, ABCG1, TRIAP1, ANKH, ATP5PF, CMPK1, GTPBP8, ZMYM1, FBXO8, ZSWIM1, COPRS, MAD2L1BP, AMFR, SSBP1, IPMK, EID2, TMX3, DLEU7, ADGRG7, TATDN1, PAPSS2, EEA1, ZNF585A, SELENBP1, NCEH1, STX6, PTGIR, SPIN1, MAIP1, ITGA7, PTCRA, CCDC180, SLC9A3, RPP38, TRMT2B, CRADD, ST6GALNAC3, ABCB10, KBTBD11, RIMBP2, ZDHHC2, ZNF627, STARD3NL, TOE1, NDUFB5, YBX1, PARK7, RTRAF, IMPACT, CIMAP1B, ICE2, GSTM4, ERH, COX7A2, PPP2CB, KANSL2, COBL, LCN2, MYCL, RSPH3, JAGN1, ACKR1, USP11, C2orf69, PLD6, DMAC1, PALLD, CCDC144A, WDR70, RIOX2, YARS2, RNASET2, SNRNP35, SRSF3, MRPL3, ATG2B, NDUFA6, KHDRBS1, ZNF281, MCM3AP, CAT, NELFCD, UBAP1, GPAT3, GEMIN4, CHIC2, SLIRP, TMEM59, PAQR6, COMMD1, P2RY6, CD52, TMEM126A, EIF3K, PNRC1, IL6R, CRAMP1, DAZAP2, ELP4, FDPS, DCUN1D2, LSM8, HIPK3, GTPBP4, MT-CO3, VDAC2, TIGD6, CDH6, RCL1, MT-ND5, ZDHHC21, SLC2A6, PML, SPAST, CYTH4, TTC39A, SPRYD4, OXA1L, RNF121, CETN2, ADSS2, MOV10, HECTD3, TMEM256, COX10, SUGP2, FBXO34, FHOD1, ARNT2, GNAS, TRIM61, BLOC1S3, MYL12A, BUD23, UBL5, FTCDNL1, FAM120A, MYBPC3, ENSA, TMEM128, HHEX, NUP188, DPH6, RNF2, ZNF654, BAG1, DENR, UQCRB, SLC33A1, DLC1, MAU2, ZCCHC7, GEMIN5, SHC1, KIAA1143, MEST, HSDL2, NOD1, ABCF3, NDUFB1, GSPT2, TXN, WWC2, ACP1, RARA, CDH4, CDKAL1, ZNF354A, RIOX1, TRIQK, CTSO, KGD4, SAMTOR, ABRAXAS1, NAA40, CPT1B, SMIM2, PATL2, LSM3, EMG1, COX7B, CLEC4A, RARS2, SLC25A40, LIN54, MT-ATP6, EZR, RAB5IF, ZNF101, POLE3, SUPT5H, TMEM65, POLR2C, IFT57, POT1, PTPRS, CWC15, RAP1A, BKGD, NUTF2, KHDC4, SCLY, TRRAP, DHX33, ZNF689, SOS1, ACSF2, COX5A, COX6C, RBX1, CCNB1IP1, PMS1, CD302, HOOK3, PGBD4, SEC61G, ZNF169, NLN, RAB23, OCM, ZNF669, NACC2, FOXRED2, TAF4, FEZ2, LZTFL1, SLAIN2, RGS10, ASTE1, ARFGAP2, TFIP11, BTF3L4, KCP, ATP6V1G1, SLC35A3, CCNG1, TAF8, S100A10, LEPROTL1, TIMM22, DYNC1H1, DPH1, ADGRF3, TMSB10, TMEM116, NIFK, CNIH1, ISCA2, ADCY7, TMEM40, MYL5, TMEM254, FGGY, MOAP1, DAD1, ZBP1, KCNE3, SFT2D3, SLC25A24, TMEM132A, TOMM22, DNAJC30, WDR53, AGO3, DTWD1, SHLD1, NPIPB5, MTHFSD, FAM204A, SLC26A6, CLEC4C, ATXN7L3B, GPR142, PKP4, SNX7, TMEM200A, MT-ND6, NHLRC3, C6orf132, ZBTB49, CD63, NENF, AGL, RRP12, TIMM9, GBE1, C12orf42, HS3ST3B1, DDX28, GOLGA8R, EIF3I, EID1, GTF2A1, UPP1, FREY1, ZNF212, ZNF791, PRR3, CERS5, PLK1, EPC2, CCDC112, GID4, PCIF1, C1QB, RRAS, TMEM147, CHD4, MATN1, FAM241A, OXNAD1, VPS36, NID2, AIFM3, GPR183, EIF5A, PSMA7, GGA3, NEK4, ADGRE3, ZNF350, CMKLR1, VAC14, ING3, DYNLRB1, TMEM182, LARS1, SUZ12, CARD8, NDUFA1, HTT, CD2BP2, SLC35F5, FPR3, ATAT1, RNF43, TRIP11, ZNF16, ATP5F1E, RNF13, SERINC4, SMIM26, PRPS1, MT-CO1, SYF2, MORF4L1, PRKCI, FMNL3, SUPT3H, ARL5A, B4GALT2, ATRAID, CHKB, LASP1NB, NUP85, MDK, MT-ND1, RBBP9, KICS2, GTPBP2, NXT1, C3orf38, AKAP7, NDUFB4, SLCO4A1, REC8, LMBRD2, IQSEC1, PSMB6, TAF4B, SF3B6, SHANK3, ZNF830, PTPN9, GTF2H3, ATP5MC2, FAM174A, HECTD4, GPATCH11, PPRC1, STXBP3, AAR2, UBA7, DNM1, CRCP, TRMT10C, CRY2, MED27, ARMCX6, SLC45A4, TK1, PPIB, NPIPB4, TTF1, BST2, CDKN2A, RFLNB, ZNF180, MIX23, RPL22L1, PIM2, TUSC2, SNRPE, IFI6, ESF1, LIMS1, ZNF586, CAB39, SMG1, POU2F3, MCM7, FIRRM, SH2B2, PPARGC1A, RCOR3, NAB2, BET1L, SPATA22, KLHDC10, LYRM4, LRP12, H1-2, CMTR1, ZNF579, EVI2A, ZNRF3, TBCA, EIF4EBP3, NACA, KIF16B, PTDSS1, MRPL30, SDHAF2, SLC30A5, BICD2, RNF7, TMSB4X, PLCB1, PI4K2A, ELK3, CCN2, GTF3A, ADPRS, OGFRL1, SSR2, ZFAND1, TRPC4AP, SLC25A46, RCC2, ARX, S100A4, COL10A1, GEMIN7, H3-3A, KTN1, ASAH2, IFT54, DDB2, CALCOCO1, ABCA5, CDK5RAP1, ADPRM, ZKSCAN3, H2AZ2, RNF41, TRIM11, MT-ND4, MEAK7, SURF1, MED28, CNOT6L, GATAD1, ATP5MJ, GALNT6, ACTR3B, EPM2AIP1, CCNDBP1, LRRC8D, CEP104, CCNI, GABARAP, PCNT, PCGF1, MANBAL, CCDC82, RPL36AL, NOMO3, BTF3, GAPT, C1QA, LYRM7, FMC1, MAP3K13, ZMYM6, ARL6IP6, HACD2, CYYR1, PDGFRA, PRKAR2A, SPHK1, HBD, SLC37A2, MOB1B, DNAI7, PTS, ORC6, HIPK4, ATP5PD, ZNF267, BLOC1S1, LIPN, PNRC2, TNFRSF12A, COX7C, CASP8AP2, SMIM14, MYL12B, DGKH, ANKRD42, SLC4A7, ZNF567, NTAN1, LYRM2, APIP, TMEM179B, DHX38, ZNF273, ANAPC5, CCDC69, ARF6, SCO2, FADD, TMEM181, AUH, ZNF677, DSG2, DUS4L, USF1, SCARB1, ETFB, FAM209A, TRIM26, GSE1, PRELID1, DCAF17, TSPYL4, SLC35B2, UQCRFS1, PSMB1, CBL, ZNF552, MT1E, METTL3, VIT, SLC25A37, CUX2, RAB24, IAH1, AKAP8, CCDC152, SLC4A1, RCCD1, EGLN1, CYP4V2, ATP5MC1, RAB43, RAB34, SLC36A4, KCMF1, TMED3, GMFG, MYOM1, THEM5, SNRPD1, BRD3, R3HDM1, MRE11, ZNF518B, ZBTB4, SNAI3, SNX33, ADCY4, HNRNPC, SVBP, PIGC, ERCC3, PCSK7, DHX40, PDCD6, IL23A, TOP6BL, COMMD8, ERCC8, RPRD2, DLAT, FAM20A, CDK7, DAP3, ATAD3C, CENPC, PI4KA, ALAS2, CCDC122, CD48, TMEM62, BRPF1, PCDH12, ZNF543, ZNF256, UVSSA, SAP18, UFC1, AIDA, LIPA, MISP3, EP400, FUNDC2, TOMM40L, NDUFAF8, MCOLN2, ELMOD3, PFDN1, COXFA4, PREPL, B4GALT3, ETFRF1, MALSU1, IFI27L1, LONRF1, DIDO1, AHSP, VAMP4, CAAP1, FN1, SORD, STRIP1, HNRNPLL, SMIM19, MED12, SLFN12, TBCCD1, ASIP, TMEM258, XPOT, LILRA4, VPS11, PIF1, SLC6A8, DBI, ZNF416, FASTKD5, SYDE2, UIMC1, CCDC91, CCNH, TMEM38B, BRI3BP, GOLGA2, SUCLG2, RAB5C, CRYGS, HAMP, RPF1, MEA1, SULT1B1, DNPEP, KCNMB3, VAMP1, LAMTOR5, SLX4, SLC17A9, MARS2, ZNHIT3, AHNAK, ARHGAP15, SNX10, TAGAP, TBP, IL2, SNRPF, RUFY4, DEDD, HEATR5A, DPM1, NXT2, CLEC16A, ABCB7, TSPYL1, HGD, RTBDN, PFDN4, ITGAE, BOD1, TIFAB, ZSWIM8, POLR2G, SENP8, NPM1, MRPL49, GPR18, EIF3D, SEC16A, PIBF1, FZD6, ANP32B, BMI1, SMOX, RAB39B, PLPP6, HOXB3, MRPS7, PTGER4, OST4, COQ10A, RNF181, FBXL17, KRCC1, IDH3B, PSME1, L2HGDH, MRPS10, PDS5A, DCTN1, MSH5, KHDC1, GTPBP10, TCHP, ZNF551, NRBP1, CAMTA1, CACNA2D3, HSH2D, GIPR, TREML4, MEMO1, RHNO1, FTH1, PDCD2, RAB33B, UNC119, VPS13C, TBL1XR1, HEXIM1, PEX7, MRFAP1, ADPGK, SEC63, MRPL58, MCM9, ATXN2, PCBP2, MYH9, OSTF1, MRPS22, ITGA10, RRP8, LAYN, FAABTP, STK35, SELENOK, KLHL14, EMP3, NDUFA13, C8orf33, MTRFR, PACSIN3, IL12A, EIF3H, NPAT, TMEM158, SHLD3, GOLGA5, PAIP2, SNU13, FBXO25, EXOG, TP73, TCEA1, SLC25A33, GPR160, CALML4, MYB, NOL7, AGPAT4, RBM14, OSTM1, KPNA4, KMT2D, LAT, UFM1, GOLGA3, DIP2A, RBM5, TM7SF3, RHOH, CLPTM1, PTGFR, DDX19B, PLCXD1, IPO13, SLC35B1, IFT27, HERC2, NDUFS5, PSMB4, ETFDH, NLRC5, SLC25A26, SRP9, ATP5MK, ARPC5L, LIN7C, BRF2, TIMM10B, GUCD1, TANGO6, SFXN3, TIGD1, RDH5, LY6E, VEZT, TRAPPC4, RHOT1, EIF3E, COX6B1, MRPL17, TMEM209, LRRC9, MGST3, NFYB, PROM1, MPZL2, CHTOP, TMBIM1, MT-ND3, CREBL2, ZNF41, ZXDA, MRPL16, SETMAR, CCDC59, HDHD2, KIF22, HROB, CHRAC1, GMPR, SF3B2, DTWD2, PEG3, PPIH, TAF7, SPAG17, ARID1A, UXS1, NUP88, ARHGEF17, MT-ND4L, CHD5, NT5M, SRP14, OCIAD2, EIF2B4, DTX3, INPP4A, STK36, PSPC1, PPP1R2, P2RY10, KBTBD4, LYG1, DPY19L3, RBIS, ATP5MC3, BCORL1, SLC39A8, NDUFS4, ERLN, ZCCHC3, ACRBP, PDCD6IP, ABITRAM, LRP1, ITGAV, PLA2G7, MRPS23, COX6A1, LY75, MYO19, GMCL1, ADSL, BAG5, IRGQ, SOD1, ZNF35, PDE1B, PRSS53, MYDGF, GTPBP1, TBC1D24, CXCR2

Column: LSA-2022-01405_Supplementary_Data_1.xlsx-EC_vs_ART-ID
Genes (1032): DNAJC30, RPL30, DYNLT1, SUPT3H, CRBN, ZMPSTE24, SOX5, IDH3B, EIF3F, PTPRS, BTBD2, ZNF101, SRCAP, SCNN1D, GEMIN4, CRTC1, SS18L1, LMBRD2, ZNF649, EIF3I, COX7A2, CDKN2D, AAR2, MRPS7, EIF1B, CALML4, RPL27, CEP104, TUSC2, MRPS18A, WTAP, EAPP, HOOK3, AP1M1, ETNK1, RAE1, RPF1, TNFRSF12A, RBM4, DMAC1, TTF1, PPARGC1A, SYDE2, TMEM184B, TXNDC12, TYK2, VRK1, PAIP2, WHAMM, TAF4B, GET4, EIF4A1, DCAF7, LRCH4, HEATR5A, VAC14, TBL1XR1, ANKIB1, SMARCA4, STIMATE, NIP7, TAGLN2, UBR4, PCGF1, SNRPF, DHX33, PSMA7, PCBP2, DNAI7, FDPS, RPL34, HINT1, PSMA3, JAGN1, DNAI2, ENSA, PFDN5, KLC1, WDR43, SLC35B1, SLC25A40, BRF2, TSNAX, SF3B6, PSMB6, IMMP1L, SLC25A26, DAZAP2, CCDC144A, NGDN, WDR53, TRAPPC4, CIRSR, CCDC82, MIF, GTPBP4, BRIX1, ATXN7L3B, CD200R1, ATRAID, ZMYM6, XBP1, DUS4L, CBL, LY75, ARHGAP30, CMTM1, RSKR, ATOX1, UGDH, TAOK2, PLCB2, RPLP0, GIMAP7, VMA12, FPR3, DIP2A, TMEM116, HTT, SLC4A1, PLD6, ZNF627, NRBF2, AJM1, NUP88, MMAA, PNRC2, GNL3, UBL5, EMG1, NCDN, FTCDNL1, NDUFA1, PPIH, PSME1, ABHD16A, MEA1, FAM120A, ZNF35, NXT1, ZNF700, H2AZ2, SNRPD2, TATDN1, MAIP1, RGS3, KTI12, RPL15, PACSIN1, TIGD1, BTF3, CAPN15, ZNF16, EEF1B2, CFAP68, PCCA, CLEC16A, MYB, COMMD6, LMNB2, AGL, OSBPL11, TSR1, GPBAR1, GNAS, DPM1, ZXDA, C8orf33, ULK4, ELMO1, BRD3, TRMO, DOT1L, LRP1, MAU2, SF3B5, ADSL, PABPN1, CENPW, GMFG, SSBP1, ZNF585A, POU2F3, HDHD2, ZNF273, CKAP2L, SOS1, SFT2D3, RAI1, ZNF3, SNX10, TRIM61, HBP1, RPS7, RNF121, ATF7-NPFF, RPL35A, KCTD2, IFI27L1, MAST3, ZNF830, ATP5MC3, FASN, TLK2, SAP18, PSMC1, HSPA1A, UQCRB, PIBF1, GSTM4, MYO9B, PCIF1, NOP16, TMEM229B, HBB, RGS10, TPT1, MCM7, MARK2, RPL27A, ADPRS, MRPS23, RBX1, GID4, ITGAV, GOLGA2, NAA15, EZR, GNG5, TFB2M, UBE2Z, MYL12B, CDC42SE1, RPS6, CTDP1, RNF44, MRPS15, ZNF430, CCNH, MOAP1, LIPT2, RPL5, LAMTOR5, ATP5PF, ZNF256, GRIK3, SMN1, COXFA4, CDKN2C, ITGAE, GOLGA3, CDR2, SLU7, ATP6V1G1, EDEM3, MLLT1, CCDC174, RPS27, PET100, VPS36, RCOR3, ILF2, MRE11, SNRNP35, SNRPG, GPR142, CD63, RPL11, RP9, RPS16, ZER1, ZMIZ2, MROH1, CHKB, P2RY10, M6PR, PHF5A, BCORL1, TRRAP, ZNF281, PIGC, PCNT, ZSWIM1, NDUFB1, TIMM9, STK35, RPL14, MRPL58, VPS13C, SLC25A28, ACTN4, OXA1L, TMEM138, PI4KA, MRPS22, FUT8, CYP4V2, SSR2, GSE1, TMBIM4, RPS11, UFC1, TBC1D24, DVL3, AP1AR, GOPC, CCDC154, TNRC18, MYL12A, CC2D1A, RRAGA, GTF2F2, PRDM4, ZNF267, HEXIM1, FTH1, TAF4, CHERP, ERH, ACP1, CCDC28A, MAK16, RPL12, ZBTB5, SRSF1, ABCC10, DCAF16, ZNRF2, DDX19B, NADK, PRDX4, NDUFAF8, FAM241A, PMPCB, FAM133B, CCNDBP1, RNF213, CCDC126, SLC38A12, RANBP1, PDCD6, ATP5F1E, PEX2, UTP3, PPP1R3B, DAGLA, TRIM13, SENP3, CCDC59, SLIRP, STK38L, DCTN1, PTGFR, SLC4A7, BLOC1S3, MYH9, BOD1, KDM5D, ARID1A, PRIM2, EGLN1, PRRC2A, LIMS1, MTX2, TMEM179B, ABCG1, MTHFSD, MCM9, ZNF136, NEK7, TAF7, APOBR, WIPF1, SLC25A33, TIFAB, ANKHD1-EIF4EBP3, MED27, RPS9, NAB2, ARID3A, SLC26A11, BCAS2, ATP13A2, HIRA, TCHP, FADD, MRPL54, PSMC2, GPR18, SEL1L3, TMEM219, TMOD3, ZNF74, COMMD1, SMPD3, LSM3, RTP4, IPMK, KGD4, ASCC2, ZCCHC7, ZBTB49, DBI, PIP4P1, ZNF669, PACSIN3, TERF2IP, RPL32, IFT57, PRKAR1A, RPS13, FLNA, YBX1, ADCY7, TSR2, UEVLD, CATSPERB, ZC3H4, ZKSCAN2, NDUFA6, OCIAD2, RPS21, RAMAC, DAP3, SOD1, CCNB1IP1, IAH1, POFUT1, CAPN1, ATF4, SCRIB, LEPROTL1, RPL41, ENG, EIF1AD, SYS1, PDK2, RPP38, TMEM59, RHNO1, RNF7, FASTKD5, UBE2N, ZNF689, NACC2, KARS1, EIF3H, NDUFS4, ADPRM, IL2RB, MYDGF, DDX24, LRRC45, CAMTA2, OSTM1, SHC1, CCDC69, TIMM10B, RPS3, RPN2, RPL35, SPRYD4, TZMP1, CHIC2, SNW1, UIMC1, PARK7, PDCD2, ZNF567, RASD1, INTS4, MARS2, ABCD1, TMEM147, NISCH, EIF4EBP3, CRCP, FAM204A, ASTE1, ATXN2L, CSTF2T, COX5A, IMP3, TSPYL4, MIX23, CRADD, EIF3E, RPL17, LOC102724200, PLXNA1, COA1, CCPG1, MBD6, TSC2, TIMM22, TRIQK, PIP5K1C, MED18, MANBAL, VIT, C1orf50, ZFAND2A, USPL1, AHDC1, ANP32B, COPRS, RPL38, TRMT2B, FUBP3, CCL28, LARS2, PPIB, KICS2, S100A10, NDUFS3, GRIPAP1, SVBP, NOTCH1, PPM1B, SYF2, XPO1, UQCRQ, FAF1, GLS, EIF3K, RAVER1, CUX2, TMEM250, SEC24A, KIN, RPSA, PDRG1, RCL1, TBCE, KMT2B, XRCC6, RTF1, SLC39A9, SGSM3, SLC35F5, SLC33A1, MRFAP1, PI4K2B, UVSSA, STK16, C5orf15, H2AX, RANBP6, RTRAF, P2RY6, UFD1, EIF2AK3, TMEM256, SHLD1, FBRSL1, UTP18, SRSF3, CD59, MXI1, PRR12, PDIK1L, TMEM126A, SLX4, ZNF586, MRPL1, MED12, BAG5, SMG1, MYOM1, FAR1, ARPC1B, RPL7, NDUFB3, SERF2, TYW2, RPS4X, SNX33, FCGR3B, SRP68, RPS27A, GSPT2, BAG1, ISCU, CWF19L1, ALG5, PSMB1, COQ10B, EIF5A, SMARCD1, NUP210, OCM, HBD, RPL21, COX7B, NBDY, CPSF1, GTF2A1, NPM1, MEST, DDX28, RAB43, RPL24, CCDC32, TSLIG1, RPL31, ANKRD49, MRPL17, ATP5MK, EPM2AIP1, CAMTA1, ATP5ME, ECD, PLPP6, ARL6IP6, UNKL, SDR39U1, RBM14, AIMP1, GTF3A, CTBP2, EIF3D, LYRM2, PEX7, MALSU1, ZNF134, TOMM22, CETN2, ZNF543, INO80D, IGBP1, SNU13, TMEM181, AP1B1, GATAD1, LARP4B, TRAPPC2L, YARS2, TRIAP1, RPL10A, RPL37A, ARL5A, SURF1, CCDC180, ARF6, MRPL21, EXOC5, ALG2, CREBL2, MLLT3, PREPL, UQCRH, KCMF1, C18orf21, PSPC1, ATP5MC2, C12orf42, CRNKL1, EID2, PSMB4, KIF2C, KBTBD2, SLC37A2, CEP131, ZNF416, LOC728392, TBCA, ZCCHC14, ARSA, ISCA2, PPIA, ZNF791, PRELID1, SPTSSA, C1QBP, HDAC10, PSMD6, LLGL2, S100A4, ASB8, TLCD4-RWDD3, MRPL33, GOLGA8R, PIK3IP1, PSMB7, SUMO3, GMCL1, FBXO8, UXS1, TMSB4X, ARMCX6, RPL13, PCNX3, C1orf174, THADA, MSH6, CARD8, TCAF2, KLHL9, MRPS21, RRP8, TANGO6, MED15, EEF1A1, TBCEL, CD48, EMILIN1, GPR183, MEMO1, DNAJA2, KRT10, MEAK7, EEA1, PDCD6IP, MRPL50, RPL26, NACA, HECTD4, WDR70, RPS27L, DLGAP4, KLRC2, PGBD4, RARS2, TUBE1, CITED2, MED6, NOP58, SEC61G, RBMXL1, TMA7, RAB39B, MRPL9, MRFAP1L2, ZC3H11A, GPR34, CHTOP, PLXNA3, RNF181, FMR1, ALDOA, NUTF2, ARHGEF17, NTAN1, TMBIM1, GABARAP, NCKAP5L, SETMAR, USP9Y, ZNHIT3, VDAC2, ANKRD42, PLK2, SEC16A, RPL10, SLC27A1, ZNF551, LZTR1, SLFN12, TMSB10, ZNF350, INTS12, SRP14, SAMD4B, PIM2, ABCA5, DYNC1H1, PXN, STX6, C3orf38, ARHGDIB, POLR2D, RPS25, ATF1, GAK, CLIC3, SNRPE, ATP5MC1, RPUSD2, KBTBD4, ATXN2, HNRNPC, ZNF552, TXNDC11, OXNAD1, SLC9A3, NIFK, RPS29, COX7C, ATP5PD, POLE3, KLHDC10, MRPL16, POLR2G, MZF1, MPZL2, ZC3H15, PAPSS2, ALDH6A1, BFAR, CXCR2, NDUFS5, RPL22L1, RPL23, RAB23, CWC15, EFR3A, SCAMP2, NENF, ROR2, TUBB4B, RPS14, RPS3A, PKD1, CEBPZ, TMEM255A, CSTF1, ZNF766, RHOH, CDK7, RPL23A, RAB5IF, SLC30A7, SLC38A10, MRPS27, IER5L, ZPR1, SLC35A3, POLR1C, MSH5, ATP6V0C, FRG1, LSM8, TOB2, RPL7A, CPOX, TIGD6, SPAST, MRPL47, NBEAL2, FUNDC2, TMEM258, MRPL49, PAM16, SLC45A4, BMI1, TXN, COX6B1, B4GALT4, GOLGA8A, PFDN4, MED28, FOXRED2, UTP4, TRPC1, TMX3, NCBP2AS2, PAK2, DAD1, BCL9L, CPEB3, H3-3A, MTRFR, ACTR2, CLPTM1, HNRNPA1, ZNF213, ARPC5, SKI, AHNAK, GCC1, RAB10, COX4I1, TRIR, SNAPC5, WDR90, MEGF8, NDUFB4, UBAP1, SHLD3, HSPA1B, TTC32, NLRC4, OSBPL5, PTS, KANSL2, STK26, DPY19L3, YPEL2, CYTIP, RPS18, APAF1, CD52, EP400, APOM, TWNK, PEG3, POLR2C, MISP3, IPO13, ZNF845, TSPYL1, PTRH2, TPGS1, PLEC, MIEF1, GUCD1, UQCRFS1, ANAPC15, TIMM23, ZBTB3, TACO1, ING3, XIAP, SAMTOR, NUP188, SELENOH, PRPS1, OGFRL1, STK36, BICD2, MGST3, RARA, MTERF1, USP30, MOB1B, SMIM12, GALNS, UBA52, RPS12, ACAT2, MAD2L1BP, THUMPD3, CPSF2, DCTN6, EMC7, APIP, CIC, HERC2, RPL36AL, CYTH3, RPL37, RPS20, MORF4L1, HIPK3, SCARB1, RIOX1, ZNF180, ATP5MJ, WIZ, HOXB3, MAGOH, CRAMP1, DEDD, RAB24, TRMT10C, TREML4, RAN, RPS8, TMEM208, NHLRC3, MED7, DHX9, SELENOK, RBIS, SEPHS2, TOE1, LILRA4, LASP1NB, ARHGAP15, DYNLRB1, CIRBP, MED9, TTYH2, IL23A, LYRM4, DNAAF5, RPL9, ATG2B, DGKH, NOL7, PRR3, CLEC4C, CLCN7, PIEZO1, GTF2B, BET1L, RALBP1, PI4K2A, MRPS17, TMED3, RIOK2, TBCC, FBXL19, COX14, RPL39, RPL6, ZNF518B, HBS1L, CLEC4A, CRY2, BRD4, MRPL27, FBXO34, AMFR, QNG1, PMS1, CYP4F12, AP3S2, SNRPN, CMKLR1, LCNL1, KMT2D, RPS23, OST4, INPP4A, SMIM26, COX6C, ZDHHC21, PFDN1, COX6A1, ZCCHC3, TEKTIP1, CENPC, TOMM7, UXT, CDKAL1, L2HGDH, B2M, FEN1, TAF8, SNRPD1, BKGD

Column: LSA-2022-01405_Supplementary_Data_1.xlsx-EC_vs_ART-GeneName
Genes (1042): JAGN1, TSR1, YARS2, NBEAL2, FUNDC2, MLLT3, NIFK, OSBPL5, TOB2, ARHGEF17, TACO1, IMP3, VPS36, FMR1, ALG2, IPMK, ZNF256, MT-ND5, ZNF586, RPL27A, PDK2, BTBD2, EIF4EBP3, NUP88, CC2D1A, GTF3A, RAMAC, AMFR, SMARCA4, TRIAP1, NACC2, MCM9, TBL1XR1, SLC25A28, ANKRD42, RPS11, MARS2, RNF7, FTH1, CCDC180, KMT2D, TRMO, ZNF845, INTS4, UNKL, SAMD4B, CITED2, C3orf38, L2HGDH, KARS1, ATP5MC2, FCGR3B, MGST3, NDUFA6, MT-ND1, UTP18, PFDN1, GSTM4, UBE2N, PPIH, M6PR, RCOR3, CEBPZ, DYNC1H1, PAPSS2, CD200R1, LRCH4, ZNF649, CXCR2, VAC14, ECD, MOB1B, ADPRM, ADPRS, DPY19L3, ATP5PF, SNRPD1, CCL28, PCCA, NAA15, MANBAL, SYDE2, NADK, GPR142, MT-ND4L, SRSF3, CD52, MEA1, NUTF2, MYDGF, WDR70, TMBIM4, GID4, SAMTOR, TRAPPC2L, CCPG1, ULK4, ATXN7L3B, HBS1L, TRAPPC4, NAB2, SLC35B1, SNRPF, SNW1, SPAST, RPL22L1, DCAF16, RPL31, STK16, SNRPG, COX6A1, TMEM229B, EPM2AIP1, BLOC1S3, RPN2, UBAP1, PLCB2, IMMP1L, RANBP1, SEC61G, MRPS21, BMI1, PRDM4, C12orf42, RAB43, CAMTA1, TAF4B, MMAA, CPEB3, EEF1A1, CTDP1, BCAS2, LIPT2, ATP5MC3, LMBRD2, COQ10B, ABCD1, IL23A, CRTC1, CRY2, LZTR1, TMSB10, MT-ND4, APAF1, ITGAV, ENSA, HDAC10, NDUFS4, RPL11, RTP4, SLC4A7, RPL27, PARK7, ZNF213, SDR39U1, MYH9, NDUFB1, ADSL, CLEC4A, ZER1, UIMC1, AP1AR, TLK2, HEXIM1, RPS3, SMPD3, HBD, CUX2, HEATR5A, HOXB3, EEA1, THUMPD3, PRPS1, ZNF273, FAM204A, RAN, NGDN, TMEM147, CPOX, TMEM256, ACTN4, UTP4, EIF3K, RPL35A, HTT, BOD1, DAZAP2, RPS13, MAGOH, ARSA, CCDC82, LRP1, ANKRD49, CCDC32, DAD1, KBTBD2, SLC39A9, NXT1, HERC2, AJM1, MRPL9, TOMM7, UQCRFS1, CEP104, DDX28, MEAK7, MED15, OSBPL11, NOP16, GOLGA8A, COX6C, RTF1, GTF2B, B4GALT4, HECTD4, CLEC4C, LILRA4, SLX4, ATXN2, IAH1, MRFAP1, KLHDC10, CAPN15, EAPP, PMPCB, C18orf21, UXS1, RPL21, SSR2, CHERP, ZKSCAN2, ATP6V0C, SKI, MALSU1, RPL41, MRPS18A, WTAP, ELMO1, PLD6, PIEZO1, PCBP2, RRP8, PXN, ZNF136, FPR3, TRIR, BTF3, WDR90, MRPS27, COMMD6, HSPA1B, INPP4A, PTS, PACSIN1, EIF3D, SLC38A10, RBM14, PPM1B, SPTSSA, MYL12B, PSMC1, MRPS15, PIBF1, LEPROTL1, ABCA5, SNAPC5, TRMT10C, DIP2A, PTGFR, OSTM1, ATP5MC1, FAF1, DDX19B, RPL24, IFI27L1, SELENOH, RPL7, UQCRQ, COX4I1, UVSSA, MRE11, SNRPN, GSPT2, ZPR1, H2AX, AP1B1, CCDC28A, RNF44, MEGF8, SCO2, MT-ND3, TUBB4B, PRIM2, SNX10, DUS4L, FASTKD5, RPL34, YPEL2, ACP1, AP3S2, RPL23A, ISCU, SF3B6, AP1M1, STK36, RPS3A, CBL, PTPRS, TTF1, GAK, GOLGA8R, XPO1, CSTF1, ASTE1, TIMM9, HDHD2, MLLT1, CCDC126, CYP4V2, APIP, FAR1, TMEM116, TAOK2, MSH6, PSMA7, GTF2A1, MRPL21, SRP14, ZMPSTE24, TMX3, RGS10, MT-ND2, TMSB4X, EIF3H, RP9, ZFAND2A, TSR2, MOAP1, ZNF350, RBM4, MTHFSD, LASP1NB, WDR43, FLNA, FBXO34, RHNO1, SMIM26, MAD2L1BP, COX7A2, TTYH2, ZXDA, ZNF766, TSC2, RPL32, ARID1A, TPGS1, ASCC2, GEMIN4, RPL17, TRPC1, TMED3, SOX5, ZNF101, MEMO1, TIGD1, PRRC2A, RPL15, LIMS1, S100A4, FUT8, KDM5D, DHX9, SS18L1, MIX23, EIF3E, TBCC, SELENOK, KCTD2, C5orf15, ANP32B, TPT1, RPL10, ATG2B, UBR4, EIF1B, GALNS, SNX33, MAK16, MAU2, CDKN2C, RAB5IF, OCM, MCM7, RRAGA, SLIRP, PEX2, HBB, ARHGDIB, SHLD3, KIN, MRPL16, NRBF2, GTF2F2, PNRC2, ATF1, SNU13, CRADD, GIMAP7, RPS27A, CMKLR1, TIFAB, KIF2C, PSMB4, FOXRED2, PPIB, KICS2, CLCN7, RAB23, VIT, APOBR, PKD1, PIM2, PAIP2, RPSA, ZNRF2, CREBL2, POLR2D, DAP3, UQCRB, MYL12A, RPL13, VRK1, LARP4B, BICD2, TMEM258, TREML4, EIF4A1, MRPS17, RPL38, GPBAR1, SLU7, DNAAF5, SNRNP35, SHC1, ZMIZ2, MRPL17, MPZL2, PLXNA1, ZNF669, NUP210, TBCEL, TUSC2, DPM1, GPR18, WDR53, ERH, DEDD, PFDN4, MBD6, KTI12, HNRNPC, NCDN, IDH3B, SLC45A4, ZCCHC7, TMEM219, YBX1, GMCL1, HIPK3, CCDC154, MZF1, PI4K2B, EIF5A, MSH5, TMBIM1, CALML4, TZMP1, RPS23, GCC1, KBTBD4, LMNB2, ZNHIT3, RBX1, RPP38, SFT2D3, ZNF430, PIP5K1C, SRCAP, SOS1, MIF, TMEM208, ZNF627, TXNDC11, ARMCX6, RNF181, H3-3A, CAPN1, ZNF552, ALDH6A1, RPS14, TSNAX, RPS29, SURF1, FBXL19, UEVLD, CLIC3, CARD8, TCAF2, MRPL54, RPL14, NCBP2AS2, ZCCHC14, ATF4, STK35, ZDHHC21, FADD, ATP5MJ, MED9, COXFA4, ZNF518B, BAG1, IGBP1, GSE1, SYF2, MROH1, LYRM4, MXI1, UFD1, ARF6, TMEM179B, RARA, RBMXL1, CATSPERB, ATP5F1E, BCL9L, PPARGC1A, WHAMM, ZBTB49, MTRFR, CENPW, CCDC174, STX6, CCNDBP1, BCORL1, PABPN1, CHIC2, POLR2C, SHLD1, AHDC1, RPS8, S100A10, RPS9, DDX24, ABCC10, SVBP, ARHGAP30, CSTF2T, TMEM184B, MRPS23, TBCE, SETMAR, RALBP1, TAGLN2, CD59, CDKN2D, CETN2, ALG5, NPEPL1, SMARCD1, UQCRH, ANKHD1-EIF4EBP3, PTRH2, CD48, UGDH, LRRC45, CIRSR, TUBE1, H2AZ2, ACTR2, MARK2, MEST, ZNF551, MEF2B, RAB24, MRPL50, RPL39, MIEF1, UBL5, C1orf50, ATRAID, SAP18, SPRYD4, MRPL47, TMA7, DAGLA, FDPS, NOL7, RNF121, MED7, RPL36AL, NUP188, ZCCHC3, DGKH, VMA12, USPL1, SMIM12, DOT1L, SMG1, ZMYM6, SLC27A1, CDKAL1, MRPL58, TIMM22, ATOX1, PDIK1L, BET1L, IFT57, INO80D, ANKIB1, COX7C, MYOM1, PI4KA, MED28, COX6B1, EMC7, RPS18, ZNF543, SEC16A, GNL3, UBA52, CEP131, ZNF134, ASB8, RCL1, FASN, ATF7, RPS21, HOOK3, CTBP2, TCHP, ZNF689, SRP68, SOD1, GTPBP4, GPR34, AAR2, UTP3, TAF8, CCDC69, CRAMP1, RSKR, BRF2, RPL30, DNAI7, PEG3, NDUFB4, GMFG, TYW2, SLC38A12, EIF3I, RAB10, TLCD4-RWDD3, CIRBP, UFC1, GRIPAP1, GOPC, RGS3, RPS27, GATAD1, PDRG1, TFB2M, RPUSD2, FAM133B, ROR2, RPL9, TSPYL4, AIMP1, C1QBP, BFAR, ATP13A2, DCTN6, FUBP3, TIGD6, P2RY6, IPO13, POFUT1, RASD1, ARPC5, FAM120A, SUPT3H, RPL37, LARS2, KCMF1, COA1, ZNF180, GRIK3, WIPF1, XRCC6, PHF5A, USP30, NLRC4, MT-ND6, PPIA, TYK2, LSM8, MED6, SMN1, NISCH, PPP1R3B, GET4, SSBP1, COX7B, DNAJA2, GOLGA2, LYRM2, MED12, RBIS, VPS13C, RAB39B, RHOH, KANSL2, EEF1B2, BRD3, LLGL2, RPS4X, SRSF1, SNRPD2, PAM16, ALDOA, CDC42SE1, ATXN2L, BRIX1, SLC35A3, CWC15, TTC32, SLC25A26, NHLRC3, ZNF74, ZNF416, VDAC2, EMG1, EMILIN1, MT-CO2, P2RY10, MRPL33, CYTIP, PCNT, EFR3A, COMMD1, TAF4, CDK7, SYS1, DCAF7, PLPP6, PET100, NDUFS3, TRRAP, MORF4L1, TBC1D24, FBXO8, GNAS, RPS27L, MT-CYB, EDEM3, CENPC, NBDY, TRIQK, NACA, POLR1C, RTRAF, KLC1, PCNX3, NEK7, ITGAE, CRNKL1, DNAI2, PRRC2B, TOMM22, SEPHS2, TXN, ACAT2, RPS6, CPSF1, MAST3, MRPL27, SCRIB, FAM241A, EIF3F, NTAN1, MT-ATP6, ZC3H15, RPL37A, ZC3H11A, SERF2, ARPC1B, TBCA, CYP4F12, CMTM1, RPS16, CCDC144A, SLC30A7, AGL, PIP4P1, ZNF3, PIK3IP1, STIMATE, CPSF2, PIGC, TRMT2B, SCAMP2, PCIF1, COX14, NCKAP5L, CFAP68, TWNK, FTCDNL1, GOLGA3, CD63, THADA, ZNF830, TMEM126A, RPL6, RPL26, TOE1, RPL7A, FBRSL1, B2M, RAI1, STK26, PSMB7, TAF7, XIAP, PLXNA3, MTX2, TMEM255A, PLK2, HSPA1A, GLS, PSMC2, TXNDC12, PDCD6IP, PLEC, ZNF16, RPL5, TMEM181, FRG1, RPL35, PSMB1, HBP1, OXNAD1, C1orf174, EXOC5, RPL23, NENF, TNFRSF12A, RARS2, ENG, CCNH, NOTCH1, EIF1AD, KLRC2, EGLN1, DCTN1, GABARAP, PRDX4, ABHD16A, RIOX1, PSMD6, ILF2, ATP5PD, MYO9B, ZNF567, PRR3, GPR183, CAMTA2, OST4, DLGAP4, EID2, PCGF1, LSM3, PRR12, NDUFB3, ADCY7, RPLP0, TSPYL1, UBE2Z, RAE1, CHTOP, PAK2, PACSIN3, SGSM3, IER5L, MRPL49, ZNF267, APOM, ARL5A, TMEM138, DVL3, ZNF35, RPL10A, DHX33, GNG5, LY75, CYTH3, MAIP1, TEKTIP1, WIZ, SLC4A1, TIMM10B, TIMM23, RPF1, OCIAD2, PSME1, GUCD1, ZBTB3, BRD4, ISCA2, RPS20, PI4K2A, PRELID1, AHNAK, SLC25A33, PEX7, TRIM13, ZSWIM1, ZBTB5, CKAP2L, MISP3, PFDN5, OXA1L, MT-CO1, STK38L, SNRPE, MRPS22, ARID3A, LAMTOR5, ZNF700, RANBP6, ATP6V1G1, INTS12, EZR, IL2RB, TMEM59, RAVER1, CLEC16A, CWF19L1, TRIM61, ATP5MK, SF3B5, POLE3, PSPC1, OGFRL1, COX5A, RPS12, COPRS, C8orf33, ATP5ME, FEN1, NPM1, TSLIG1, TMEM250, ABCG1, MRPS7, KLHL9, SLC37A2, SLC26A11, SLC9A3, TATDN1, PSMA3, UXT, SEL1L3, SEC24A, CRBN, DBI, KMT2B, BKGD, PSMB6, MYB, RPS7, ARL6IP6, TMOD3, ARHGAP15, RPL12, ZNF791, DMAC1, MT-CO3, TNRC18, CCDC59, SUMO3, PRKAR1A, HNRNPA1, DNAJC30, CRCP, BAG5, POU2F3, PREPL, USP9Y, MED27, NDUFS5, POLR2G, TERF2IP, QNG1, NDUFAF8, KRT10, XBP1, EP400, NIP7, RPS25, DYNLT1, MRPL1, SLFN12, PGBD4, NDUFA1, DYNLRB1, CIC, NOP58, HIRA, ETNK1, SLC25A40, MTERF1, PDCD2, RIOK2, SENP3, CCNB1IP1, ANAPC15, TANGO6, SLC35F5, ZNF585A, CLPTM1, HINT1, ZNF281, CHKB, ING3, LCNL1, PDCD6, SCARB1, KGD4, PMS1, SLC33A1, MED18, EIF2AK3, SCNN1D
